Paper: PMC10804933 (part 7 of 19)
Source: Rummagene, which extracts columns of genes from supplementary tables. Genes are given as human symbols even where the study used another organism, and not in the table's order.

Column: mmc1.xlsx-Table_S7-Unnamed_44
Genes (1036): A2ML1, ABCB1, ABCB9, ABCC11, ABHD11, ABHD8, ABLIM3, ABRACL, ACER1, ACOT6, ACRBP, ACSL5, ACSM6, ACTL6B, ADAM11, ADAM12, ADAM19, ADAM28, ADAMTSL3, ADARB1, ADARB2, ADCY1, ADCY8, ADCYAP1, ADGRA2, ADGRD1, ADGRL1, ADGRL2, ADH6, ADORA1, ADPRHL1, AFAP1L1, AFDN, AGBL2, AGO1, AIFM2, AIM2, AJAP1, AKR1C8, AKR1D1, ALCAM, ALDH16A1, ALDH5A1, ALDH8A1, ALG3, ALK, ALPK1, ALPL, AMER3, AMH, AMIGO1, AMPH, ANAPC15, ANKDD1B, ANKRD30B, ANKRD30BL, ANO3, ANO6, AOAH, AP1AR, AP1G2, AP1S3, APOBEC4, ARG2, ARHGAP25, ARHGAP44, ARHGEF19, ARHGEF37, ARL1, ARL9, ARPP21, ARR3, ARRB1, ASAH2B, ASIC2, ASIC3, ASNS, ATP13A2, ATP1A3, ATP2B1, ATP2B3, ATP6V0A4, AVEN, AZU1, B3GALNT2, B3GALT1, B3GALT5, B3GAT2, B4GALNT3, BAIAP2L2, BAK1, BBOF1, BCAS4, BCL11A, BCL11B, BEGAIN, BICDL1, BIN1, BLACAT1, BLID, BMF, BMP4, BMP5, BNC1, BNC2, BTBD18, BTN3A1, C18orf21, C20orf144, C2orf80, C3orf62, C4orf50, C6, C6orf52, C8orf34, C9orf78, CABLES1, CACNA1A, CACNA1B, CACNA1E, CACNA1G, CACNA1H, CACNA2D2, CACNA2D3, CACNB4, CACNG7, CACNG8, CALHM2, CALN1, CAMK1G, CAMK2B, CAMK4, CAMKMT, CAPN12, CAPN14, CAPN3, CAPN5, CARMIL1, CARMIL3, CASP8, CASZ1, CATSPERQ, CATSPERT, CAV2, CBLN2, CC2D1B, CCDC13, CCDC141, CCDC163, CCDC22, CCDC74B, CCDC85A, CCM2L, CCNYL1, CD101, CD200, CD27, CD8A, CDH22, CDH26, CDH7, CDH9, CDIN1, CDK17, CDON, CELF2, CELF4, CEND1, CEP19, CES4A, CFAP58, CGREF1, CHCHD6, CHD5, CHN2, CHODL, CHRM5, CHRNA4, CHRNE, CHST2, CITED1, CLCN4, CLDN11, CLEC4A, CLMP, CLVS2, CMPK2, CNBD1, CNGB3, CNN2, CNNM1, CNTN2, CNTN4, CNTN5, CNTNAP2, CNTNAP5, COA7, COL14A1, COL26A1, COL4A1, COL4A2, COL7A1, COL9A3, COLGALT2, COMMD3, CORO2A, CORT, CPLX1, CPNE4, CPNE5, CPS1, CPTP, CPVL, CPXM1, CR1L, CRABP2, CREB3L4, CREG2, CRISPLD2, CRYGS, CSF2RA, CTHRC1, CTRL, CTTNBP2, CXADR, CXCL12, CXCL14, CXXC4, CYP1B1, CYP2D6, CYP3A7, DAB2, DACT3, DCAF4, DCBLD2, DCC, DDX25, DGKZ, DIO2, DIRAS2, DIRAS3, DISP3, DKK1, DLG2, DLGAP2, DLGAP4, DMTN, DNAH2, DNAJA4, DNAL4, DNM1, DNM3, DOCK4, DOK6, DOLK, DPCD, DPH6, DPYD, DRD1, DRD2, DRICH1, DRP2, DSCAML1, DSEL, DTNB, DUSP15, EDN1, EFNA3, EGR3, EHBP1L1, EID3, ELAPOR1, ELK3, ELMO3, ELOVL6, ENPP3, EPB41, EPB41L1, EPHA10, EPHA6, EPHA7, EPHB6, EPHX1, EPOR, ERC2, ESRRG, ETNK2, ETV6, EVI2A, EXOC3L2, EYA2, FAAH, FAAP100, FABP3, FADD, FAM117B, FAM133A, FAM13C, FAM169A, FAM186B, FAM222A, FAM229A, FAM241B, FAM24B, FAM53A, FAM78B, FBLIM1, FBXL8, FBXO15, FBXO16, FBXO2, FBXO44, FCHO1, FER1L5, FGF14, FHDC1, FIBP, FKBP11, FLRT1, FLRT2, FLT3, FMNL1, FMNL2, FNIP2, FOXJ2, FOXO1, FOXP1, FOXP2, FOXP4, FRMD4B, FRMPD4, FRRS1L, FRY, FSAF1, FSIP1, FSTL4, FUT6, FXYD7, FZD5, GABBR2, GABRA1, GABRA3, GABRA6, GABRB2, GABRB3, GABRG2, GABRG3, GADL1, GALNT2, GALNTL6, GALP, GARIN5A, GCNT3, GDPD1, GDPD5, GET3, GFRA2, GHDC, GLCE, GLRA2, GLT1D1, GMPPA, GNAL, GNG4, GNPTAB, GOLGA6L7, GOLGA7B, GPC2, GPC3, GPER1, GPR143, GPR155, GPR162, GPR176, GPR18, GPR85, GPR88, GPT, GREB1, GREM1, GREM2, GRIA2, GRIK3, GRIN1, GRIN2B, GRIN3A, GRM2, GRM4, GRM5, GRM7, GRXCR1, GTF2E1, GUCY1A1, GUCY1A2, GUCY1B1, H2AC13, H2AC6, H3-7, H3C10, H4C11, H4C14, H4C2, HACD2, HARBI1, HCN2, HCN4, HCRT, HCRTR2, HDDC3, HEATR3, HEATR4, HIC2, HIGD1C, HIP1R, HMGCLL1, HOMER1, HOOK1, HPD, HPGD, HPX, HRH2, HS3ST1, HS3ST4, HS3ST5, HS6ST1, HS6ST3, HSBP1L1, HSD17B13, HSF4, HSPA12A, HTR2C, IBA57, ICA1, IFI16, IFIT1, IFIT1B, IGLON5, IGSF3, IGSF5, IGSF9B, IL17RE, IL1RAP, IL1RAPL1, IL1RAPL2, INAFM1, INHA, IPCEF1, IQSEC3, IRAK2, IRS2, ITGA10, ITGA3, ITPRID1, JAKMIP1, JCAD, JPH4, KCNA5, KCNAB1, KCND2, KCNG2, KCNH2, KCNIP1, KCNJ3, KCNK2, KCNT1, KCTD1, KCTD14, KCTD16, KDM8, KEL, KIAA0513, KIAA1217, KIF26A, KIFC3, KIRREL1, KIT, KLHDC8A, KLHL11, KLHL26, KLHL29, KLHL3, KLKB1, KPTN, KSR2, LAMB1, LCTL, LDHAL6A, LEAP2, LEMD1, LGALSL, LHFPL4, LHFPL6, LHFPL7, LINC02798, LINGO1, LMO2, LMTK1, LNX1, LOC102724023, LRATD1, LRMDA, LRP1B, LRP8, LRRC36, LRRC55, LRRC7, LRRK1, LRRTM2, LRRTM4, LRTM1, LRTOMT, LSR, LUZP2, MAGEL2, MAML3, MAP10, MAP1LC3B2, MAP2K3, MAP3K9, MAP6, MAP7D2, MAPK4, MAPRE3, MARVELD1, MBLAC2, MCU, MED18, MEIS2, MGAT5B, MGST2, MIA, MICAL3, MICALL2, MID2, MLLT3, MMAA, MMP17, MON1A, MPPED2, MRPL10, MRPL34, MSRB1, MSS51, MST1, MTMR7, MTUS1, MTUS2, MVB12B, MYD88, MYL11, MYO1D, MYO1H, MYT1L, NALCN, NALF1, NALF2, NANOG, NATD1, NAV1, NBEAL2, NCDN, NDST4, NDUFAF5, NECAB1, NEDD9, NELL1, NFAM1, NFASC, NGB, NIPAL1, NIPAL3, NKAIN1, NLK, NLRC3, NLRC4, NMBR, NOL3, NOP16, NOS1AP, NPAS2, NPAS4, NPHS1, NPIPA5, NPIPA8, NPIPB3, NPR2, NPRL2, NPY5R, NRG1, NRGN, NRL, NRP2, NRSN1, NUDT15, NUP93, OAS2, OCA2, OCIAD2, OIT3, OLFM3, ONECUT2, OPCML, OPRM1, OR2L2, OR3A2, OR3A3, OR5H14, ORMDL2, OSBP2, OTOA, OTOG, OVCH1, P2RY1, P2RY11, PAK1, PAK4, PAK6, PALMD, PAQR5, PATJ, PBLD, PBX1, PBX3, PCDH1, PCDH11X, PCDH11Y, PCDH7, PCDH8, PCDHA10, PCDHA11, PCDHA2, PCDHA5, PCDHA6, PCDHA7, PCDHB2, PCDHB5, PCDHGA11, PCDHGA2, PCDHGA5, PCDHGA8, PCK2, PCLO, PCSK1, PCSK2, PCYOX1L, PDC, PDCD1LG2, PDE12, PDE1B, PDE1C, PDE2A, PDE5A, PEAK1, PELI3, PENK, PFKFB1, PHLDA1, PHYH, PICK1, PILRA, PIP4P1, PIPOX, PITPNM3, PJVK, PKIB, PKNOX2, PLA2G10, PLA2G4C, PLAC8L1, PLAU, PLCD4, PLCH2, PLCL2, PLCXD3, PLEKHA6, PLEKHD1, PLEKHG3, PLEKHH1, PLEKHH2, PLEKHM3, PLK3, PLPP4, PLPP6, PLXDC1, PLXNC1, PM20D1, PMEPA1, PNMA8B, POLR3F, PORCN, POU2F2, PPFIA2, PPP1R13B, PPP1R16B, PRB2, PREX1, PRLR, PRMT8, PRR19, PRR7, PRRG3, PRRT4, PRSS55, PTAFR, PTDSS1, PTGES2, PTGES3L, PTGFRN, PTGR3, PTPN5, PTPN6, PTPRC, PTPRK, PTPRM, PTPRN2, PUSL1, PXDN, PYROXD1, QTGAL, RAB24, RAB25, RAB3C, RAB9B, RALYL, RAP1GAP2, RAPGEF4, RARB, RASA4, RASGRP3, RASL10B, RASSF4, RASSF5, RBFOX1, RBFOX3, RCAN3, RCBTB1, REDIC1, RFLNB, RGPD4, RGS8, RGS9, RHOV, RIIAD1, RIMBP2, RIMS1, RIMS2, RIN3, RIT2, RNASET2, RNF128, RNF208, RNF212, RNF32, RNF44, ROBO1, ROGDI, RPGRIP1, RPH3AL, RPP40, RPRM, RPS6KA2, RPS6KL1, RRAGD, RRAS2, RSAD2, RSPH14, RTL9, RUNX1T1, RXFP1, RXRG, RYR2, SAMD10, SAYSD1, SCAMP5, SCARB1, SCIMP, SCN1A, SCN2A, SCN3B, SCN5A, SCUBE3, SEMA3F, SEMA4A, SEMA4F, SEPTIN1, SERF1A, SERPINB9, SERTAD2, SERTAD4, SETD7, SEZ6, SEZ6L, SGCZ, SGIP1, SGSM1, SH2D4B, SH2D7, SH3BP5L, SH3GL3, SHANK1, SHANK2, SHANK3, SHB, SHC4, SHISA7, SHISAL2A, SHROOM4, SIAE, SIX3, SKAP2, SLC10A1, SLC12A8, SLC13A4, SLC16A13, SLC16A5, SLC18B1, SLC1A1, SLC1A2, SLC23A1, SLC24A2, SLC25A30, SLC25A34, SLC26A8, SLC29A3, SLC2A13, SLC35A2, SLC35C1, SLC35D4, SLC35F4, SLC37A1, SLC38A7, SLC40A1, SLC41A2, SLC45A4, SLC4A10, SLC4A5, SLC5A4, SLC5A6, SLC68A1, SLC6A15, SLC6A6, SLC7A14, SLC7A8, SLC8A1, SLCO3A1, SLFN5, SLITRK1, SLITRK6, SMOC2, SMPD1, SNED1, SNRPN, SNTG2, SNX32, SOCS2, SOCS6, SORBS2, SORL1, SOX13, SPA17, SPATA13, SPATA20, SPATA6L, SPHKAP, SPMIP2, SPRED3, SPRN, SPTBN4, SRC, SRCIN1, SREK1IP1, SRM, SRRM5, SRXN1, SSC5D, ST3GAL1, ST8SIA3, ST8SIA6, STARD8, STC1, STIMATE, STPG4, STRADB, STX1A, SULF2, SULT1A1, SULT4A1, SUMO3, SUSD4, SV2C, SVIL, SVOP, SVOPL, SWSAP1, SYCP2L, SYN1, SYN2, SYN3, SYNPR, SYP, SYT10, SYT14, SYT15, SYT16, SYT4, SYT5, SYT6, SYTL5, TAF7L, TAFA2, TAS1R3, TBC1D31, TBC1D3D, TBL1X, TBPL2, TCEANC, TDRD6, TEKTIP1, TES, TESK2, TEX101, TEX29, TF, TGFA, THBS1, THNSL1, TIGAR, TIGD1, TIGD6, TINCR, TLCD4, TLE4, TMC2, TMEFF2, TMEM106B, TMEM108, TMEM127, TMEM130, TMEM132A, TMEM132E, TMEM154, TMEM161A, TMEM191B, TMEM191C, TMEM196, TMEM200A, TMEM200C, TMEM205, TMEM213, TMEM229B, TMEM272, TMEM59L, TMEM63C, TMPRSS12, TMSB15B, TMT1A, TMTC1, TNFAIP3, TNFRSF6B, TP63, TPD52L1, TRAK2, TRAM1L1, TRHDE, TRHR, TRIB2, TRIB3, TRPM6, TRPV4, TSHZ1, TSHZ2, TSPAN9, TSPYL5, TTC39C, TTC9, TTLL13, TUBA1C, TUFT1, TUNAR, TYR, UBASH3B, UNC5A, UNC5B, UNC5C, UNC5D, UNC79, UQCRC1, UQCRHL, USB1, VASH2, VAV3, VAX1, VCL, VIL1, VN1R1, VOPP1, VSTM2A, VSTM2B, VSTM2L, VWA5A, VWC2L, WIPF3, WLS, WNT7A, WTIP, XKR8, YPEL4, ZBED1, ZBED6, ZBTB34, ZC3H11A, ZC3H11B, ZDHHC11B, ZFHX3, ZFHX4, ZFP3, ZFP69B, ZFY, ZNF157, ZNF217, ZNF284, ZNF319, ZNF446, ZNF454, ZNF467, ZNF473, ZNF485, ZNF510, ZNF528, ZNF585A, ZNF658, ZNF689, ZNF792, ZSWIM1, ZSWIM6, ZXDB

Column: mmc1.xlsx-Table_S7-Unnamed_45
Genes (897): A2ML1, ABCA10, ABCA5, ABCB1, ABLIM1, ABLIM2, ABLIM3, ABR, ACADSB, ACAP1, ACKR1, ACOT12, ACOT2, ACOXL, ACVR2A, ADAM11, ADAM23, ADAMTS13, ADAMTS19, ADAT1, ADGRD1, ADGRF1, ADRA1A, ADRA2A, AGBL1, AHRR, AJAP1, AKR1D1, ALDH4A1, ALPL, ANAPC2, ANGPTL7, ANK3, ANKRD18A, ANKRD20A1, ANKRD24, ANKRD30B, ANKRD30BL, ANKRD45, ANKRD54, ANO4, ANPEP, AP5B1, APBB3, APCDD1L, APLP1, APOBEC4, AQP6, ARFIP2, ARHGAP10, ARHGAP20, ARHGAP30, ARHGAP8, ARHGEF5, ARID5A, ARID5B, ARPP21, ARRB1, ASB6, ASGR2, ASIC2, ASPA, ASPDH, ATP6V1E2, ATXN1, ATXN7L2, BAIAP3, BBOF1, BBS12, BCAT1, BCL11B, BICDL1, BICRA, BLACAT1, BOK, BOLA2B, BRPF1, BZW2, C11orf87, C16orf96, C18orf21, C18orf63, C19orf38, C1R, C1orf226, C2orf80, C4orf50, C4orf51, CACNA1C, CACNA1D, CACNA1E, CACNA1G, CACNA1H, CACNA2D3, CACNB2, CACNB4, CACNG1, CACNG2, CACNG3, CACNG8, CALY, CAMK2A, CAMK2B, CAMKV, CAPN14, CARD18, CARMIL1, CARMIL2, CARMIL3, CAV2, CBLN2, CBR3, CBX7, CCDC106, CCDC157, CCDC177, CCDC178, CCDC183, CCDC192, CCDC33, CCDC7, CCDC73, CCN6, CCNA1, CCNQ, CD101, CD163L1, CDC42EP1, CDH11, CDH12, CDH9, CDHR2, CDON, CDS1, CELF2, CELF5, CELF6, CES4A, CFAP161, CFTR, CGREF1, CHD3, CHD5, CHN2, CHRM3, CHRNA5, CHRNB1, CHST5, CHST8, CIART, CLDN11, CLNK, CLUL1, CNBD1, CNNM1, CNR2, CNTN2, CNTN3, CNTN5, CNTNAP2, CNTNAP3, CNTNAP3C, CNTNAP4, CNTNAP5, COBLL1, COL18A1, COL25A1, COL4A1, COL4A2, COL7A1, COL9A2, COMTD1, CORO2A, COXFA4L2, CPNE4, CPNE5, CPNE7, CPPED1, CRYAB, CRYM, CSAD, CTF1, CTU2, CTXN3, CUBN, CXCL14, CYB5D1, CYP4X1, CYSLTR2, DACT3, DCC, DCHS2, DDX25, DECR2, DEGS2, DEUP1, DIPK1A, DIRAS2, DKK1, DLK2, DMTN, DNAH8, DNAJB12, DNER, DOC2B, DOCK9, DOK6, DORIP1, DPP10, DPYD, DRC5, DRD2, DSCAM, DTNB, DUSP15, DUSP7, DUSP8, DYNLRB2, EBF1, ECE2, ECEL1, EFNA3, EFNA5, EGF, EGR3, EGR4, EID2B, ELAPOR1, ELMOD1, ELOVL1, ELOVL6, EME1, EML3, ENOX2, ENPP3, EPB41L1, EPHA10, EPHA4, EPHA7, EPHA8, EPHB1, EPHB6, ERBB3, EVI5L, F10, F8, FAAH, FAAP24, FADS3, FAM133A, FAM13C, FAM241B, FAM78B, FAR2, FBF1, FBLIM1, FBN3, FBXL16, FBXL8, FBXW10, FDXR, FGF11, FGF12, FGF7, FGFRL1, FHDC1, FILIP1, FITM2, FKBP14, FLRT3, FMNL1, FOSL2, FOXA3, FOXD4L5, FOXO1, FOXP1, FOXP2, FOXP4, FRAS1, FRMPD4, FRRS1L, FSD1, FSD2, FUT4, GABRA1, GABRA3, GABRA6, GABRB2, GABRG2, GABRR1, GADL1, GAL3ST4, GALNT17, GALNT2, GALNT3, GALP, GARIN2, GBX1, GDA, GDPD5, GFRA1, GIPR, GJB7, GLT1D1, GNAL, GNB3, GNG8, GNS, GOLGA6L7, GOLGA7B, GPAM, GPD1L, GPLD1, GPR149, GPR171, GPR176, GPR27, GPR35, GPR85, GPR87, GPR88, GPRIN3, GRAMD1C, GRAP2, GREM2, GRIA2, GRID1, GRIK2, GRIN1, GRIN2B, GRM1, GRM2, GRM3, GRM4, GRM6, GRM7, GSDME, GSTM5, GTF3C4, H2AC7, H3C6, HCN4, HCRTR2, HENMT1, HERC3, HES7, HHAT, HIGD1B, HMGCLL1, HOOK1, HPSE2, HPX, HRH1, HRH2, HS1BP3, HS3ST1, HS3ST5, HSD17B6, HSF2BP, HSF4, HSF5, HTR6, ICA1, IDO1, IFIT1, IFTAP, IGFBP4, IGFBP5, IGFBP6, IGFL4, IGSF10, IKZF1, IL1RAP, IL1RAPL1, INHA, INPP5J, INSYN2A, IPCEF1, IPO4, IQCJ-SCHIP1, IRAG2, IRS2, ISL1, ISLR2, ITGA2B, ITGA3, ITPR1, ITPRID1, JAKMIP1, JAKMIP3, JCAD, JPH4, KCNAB2, KCNAB3, KCNB1, KCNH1, KCNH2, KCNH3, KCNIP4, KCNJ2, KCNK3, KCNK9, KCNMA1, KCNN2, KCNQ5, KCNS2, KCNT1, KCTD1, KCTD16, KCTD4, KIAA0319, KIF26B, KIRREL1, KIT, KL, KLF3, KLF5, KLHL29, KRT222, KRTCAP3, KSR2, L1CAM, LAMP5, LEKR1, LEMD1, LHX4, LIAT1, LIG4, LINGO1, LINGO2, LIPM, LMO3, LMO4, LMTK3, LOC102723451, LOXL2, LRMDA, LRRC34, LRRC43, LRRC7, LRRTM2, LRRTM4, LRTM1, LTBR, LURAP1, LUZP4, LYPD6B, MACROD2, MADCAM1, MAGEC3, MAMDC4, MAML3, MAP2K3, MAP3K9, MAP4K2, MAP6, MAP7D2, MAP9, MAPK13, MAPRE3, MARS2, MASP2, MATCAP1, MC1R, MCF2, MCHR1, MCTP1, MDGA2, MED12L, MEIS2, MEP1B, METTL24, MFSD2B, MGST1, MGST2, MINAR1, MLST8, MME, MMEL1, MMP25, MOCS2, MOV10L1, MPPED1, MPZ, MRPL53, MSANTD1, MSRA, MSX1, MTUS2, MUC16, MVP, MYADM, MYBBP1A, MYCBPAP, MYCL, MYH15, MYLIP, MYO18A, MYO1B, MYO1D, MYO1H, MYO3B, MYPOP, MYT1L, NAA80, NALF1, NALF2, NANP, NBPF20, NCOA1, NCOR2, NDP, NDST2, NECAB1, NEGR1, NELL1, NEURL1, NFASC, NFS1, NGEF, NIPAL1, NIPAL2, NIPAL3, NKAIN2, NLE1, NOMO3, NOP2, NOS1AP, NPAS2, NPAS4, NPFFR2, NPIPA7, NPIPB7, NPM2, NPY1R, NPY5R, NRP1, NSG2, NTRK3, NUAK1, NUDT7, ONECUT2, OPA3, OPCML, OPRM1, OR52N1, ORAI1, ORAI2, OSBPL10, OSBPL3, OTULINL, OVCH1, OXSM, OXTR, P2RY12, P2RY14, PABPC4L, PACSIN1, PAK6, PALMD, PAPSS2, PAQR5, PARM1, PARVA, PARVB, PBX3, PCBP3, PCDH10, PCDH7, PCDHA1, PCDHA6, PCDHAC1, PCDHB10, PCDHB16, PCDHGA3, PCGF1, PCLO, PCP4L1, PCSK1, PCYT2, PDC, PDE10A, PDE1C, PDE4C, PDE6A, PDYN, PDZD7, PECAM1, PEX12, PEX39, PEX5L, PHLDA3, PICK1, PID1, PIGV, PKD1L3, PKLR, PLA2G4C, PLAU, PLCB2, PLCD4, PLCL2, PLCXD3, PLEKHG4, PLK2, PLP1, PLPP4, PLPPR1, PLPPR2, PLPPR5, PLXNA2, PNKP, PNMA3, PNMA6A, PNMA8A, PNMA8B, PNMA8C, PODNL1, POLR3G, POPDC3, POU2F2, POU3F1, PPFIA3, PPFIBP2, PPIAL4G, PPP1R3D, PRIMA1, PRKCH, PRKG2, PROM2, PRR5, PRRT4, PRSS51, PSD, PSD2, PTCD2, PTGDS, PTGFRN, PTP4A3, PTPN5, PTPRD, PTPRE, PTPRG, PTPRR, PTPRT, PTRH1, PYGO2, QPCT, R3HDM4, RAB25, RAB27B, RAB3C, RAG2, RAMP1, RAP1GAP2, RAPGEF5, RARB, RASGEF1A, RASGEF1B, RASGRP1, RBFOX1, RCAN3, RCN3, RDH10, RENBP, RFPL3, RGMB, RGPD4, RGS7, RHCE, RHOH, RHOV, RIMBP2, RNASEL, RNF212, RNF227, RNF32, ROBO1, ROGDI, RPRM, RPS6KL1, RRAS2, RSAD1, RTL8B, RTL9, RTN4RL1, RUNDC3B, RXRG, RYR2, SAMD3, SC5D, SCML4, SCN9A, SCRT2, SELL, SEMA3A, SEMA3C, SEMA3F, SEMA4A, SEMA6B, SEMA6D, SEMA7A, SERPINB1, SERPINB8, SERTAD4, SETD7, SFTPD, SGIP1, SGSM1, SH2D3A, SH3BP5, SH3GL3, SHANK1, SHANK2, SHC1, SHC2, SHD, SHISA7, SHISA9, SHROOM4, SIRT4, SKAP1, SKOR2, SLA, SLC16A14, SLC1A1, SLC1A2, SLC22A15, SLC22A5, SLC23A1, SLC24A1, SLC24A2, SLC25A48, SLC26A8, SLC29A2, SLC29A3, SLC33A2, SLC35F3, SLC35F4, SLC37A1, SLC40A1, SLC41A2, SLC4A10, SLC67A1, SLC6A15, SLC6A5, SLC7A6, SLC7A9, SLC8A2, SLC9C2, SLITRK3, SLITRK5, SMC1B, SMIM45, SMOC2, SMYD5, SNCA, SNX22, SNX32, SORCS1, SP140, SPACA9, SPATA1, SPATA2L, SPATS2L, SPHKAP, SPINT2, SPMIP2, SPNS2, SPOCK3, SPON2, SPTBN4, SRCIN1, SRF, ST6GALNAC5, ST8SIA3, ST8SIA6, STAB2, STAC2, STAT4, STK11IP, STK32A, STK32B, STRIP2, SULT1A1, SULT1A2, SULT4A1, SUSD4, SV2A, SV2B, SVIL, SYBU, SYCP2, SYCP2L, SYN2, SYN3, SYT16, SYT5, SYT6, TAC1, TAC3, TAFA4, TANGO6, TARBP1, TCERG1L, TCN2, TCP10L, TDRD5, TEDC1, TENM1, TENM2, TENM3, TENM4, TES, TESMIN, TEX2, TFE3, TIMM8A, TJP3, TMC2, TMC7, TMCC2, TMEM130, TMEM151A, TMEM184A, TMEM191B, TMEM191C, TMEM196, TMEM198, TMEM200A, TMEM229B, TMEM59L, TMEM63C, TMEM70, TMEM88, TMTC1, TNFSF13B, TP53TG5, TPCN2, TPD52, TPD52L1, TRAPPC2B, TRDMT1, TRIM17, TRIM46, TRIM67, TRMT1, TRPM3, TSGA10, TSGA13, TSHZ2, TSHZ3, TSPAN1, TSPAN2, TSPEAR, TUBA3D, TUNAR, TYSND1, UNC79, UPK1B, UPK2, VAV3, VCAN, VRK1, VSIG8, VSNL1, VWC2L, WARS1, WDR77, XIRP2, ZBTB14, ZBTB34, ZDHHC23, ZFHX3, ZFR2, ZNF132, ZNF185, ZNF200, ZNF230, ZNF296, ZNF467, ZNF468, ZNF473, ZNF503, ZNF521, ZNF548, ZNF629, ZNF747, ZNF784, ZNF79, ZNF804B, ZNF805, ZNF837, ZNF843, ZPBP, ZSCAN22, ZYG11A

Column: mmc1.xlsx-Table_S7-Unnamed_46
Genes (1144): AASS, ABCB4, ABCC4, ABCD2, ABHD14B, ABHD15, ABHD3, ABI3BP, ABRAXAS1, ACACB, ACADL, ACADS, ACOT11, ACP6, ACRV1, ACSBG1, ACSF2, ACSS3, ACTA2, ACTMAP, ACTN2, ACTR3C, ACY1, ADAM15, ADAMTS12, ADAMTS17, ADAMTS19, ADAT2, ADCK1, ADCY7, ADGB, ADGRV1, ADHFE1, ADORA2B, AEBP1, AEN, AFMID, AGBL4, AHI1, AIF1L, AJUBA, AK4, AK5, AK7, ALDH18A1, ALG1L2, AMIGO1, AMMECR1, ANGEL1, ANGPT1, ANKRD33B, ANKRD6, ANKRD9, ANKS6, ANO5, ANO7, ANXA11, ANXA2, APLF, APOL2, APOLD1, AR, ARHGAP24, ARHGAP42, ARHGEF19, ARHGEF5, ARHGEF6, ARSL, ASF1B, ASL, ASPA, ASPN, ATAD2, ATG16L2, ATP10A, ATP13A4, ATP13A5, ATP1A2, ATP1A4, ATP8B1, AXL, B3GLCT, B4GALT6, BACE2, BAG2, BAIAP2L1, BARD1, BCAM, BCL2L12, BCL6, BDH2, BEND7, BFSP1, BICC1, BLM, BMP1, BMP7, BMP8B, BRCA1, BRCA2, BRINP3, BRIP1, BTBD18, BTBD19, BTG2, BTN2A2, BTN3A2, BTN3A3, C10orf67, C11orf87, C12orf60, C16orf89, C1QL2, C1RL, C20orf96, C21orf58, C2CD2, C2orf72, C2orf92, C5, C6orf118, C8orf48, CA1, CA2, CA3, CABCOCO1, CABP1, CACNG6, CAD, CALHM2, CALML4, CAPS2, CASP7, CASQ1, CATSPERB, CBS, CCDC102A, CCDC122, CCDC169, CCDC181, CCDC74A, CCDC9B, CCN3, CCN6, CCND2, CCNE1, CD160, CD37, CD55, CD82, CD83, CDC25A, CDC45, CDH1, CDH11, CDH23, CDHR1, CDK18, CDK6, CDKN2A, CELA2B, CELSR1, CENPH, CENPK, CENPM, CENPP, CENPS, CENPU, CEP152, CEP83, CFAP300, CFAP45, CFAP69, CFAP91, CGN, CHAD, CHAF1A, CHAF1B, CHDH, CHEK1, CHEK2, CHRFAM7A, CHST14, CHST4, CHST6, CHST9, CHSY3, CHTF18, CIMIP2C, CLDN18, CLDN4, CLEC2D, CLMB, CLMN, CLN6, CLSPN, CLSTN2, CLUH, CLXN, CMBL, CMKLR2, CMSS1, CMTM8, CMYA5, CNIH3, CNTLN, CNTN6, COL10A1, COL16A1, COL2A1, COL4A3, COL4A5, COL4A6, COL5A2, COL9A1, COPZ2, CPAMD8, CPEB1, CPED1, CPQ, CPT1A, CRB2, CREB5, CRPPA, CRTAP, CRYZ, CSF2RA, CSPG4, CTDSP1, CTPS1, CTSC, CTSZ, CUZD1, CYBRD1, CYP27A1, CYP27C1, CYP39A1, CYP46A1, CYP4F22, CYP7B1, CYYR1, D2HGDH, DBF4, DDIAS, DDR2, DDX11, DDX31, DDX60L, DERA, DERL3, DGKH, DGKK, DGLUCY, DHCR24, DHFR, DHRS3, DIAPH2, DIAPH3, DIO1, DIS3L, DLC1, DLGAP1, DMC1, DNA2, DNAAF11, DNAAF3, DNAH14, DNAI1, DNMBP, DNMT1, DNPEP, DOC2A, DOCK1, DOCK2, DOK1, DPPA4, DPY19L1, DPY19L2, DPY19L4, DRD4, DSC3, DSCC1, DSG2, DSN1, DTL, DUSP10, DYNC2I2, DYRK3, DYRK4, DZIP1L, E2F1, E2F2, E2F3, E2F7, E2F8, EAF2, ECE1, ECEL1, ECHDC2, ECM2, EDA2R, EDDM13, EEF2K, EEF2KMT, EFCAB12, EFEMP1, EFNA4, EGFR, EIF5A2, ELF1, ELN, EMB, EMID1, EMILIN3, EML1, EMP2, EMX2, ENKUR, ENOSF1, ENPP1, ENPP5, ENTPD2, EPHX2, EPPK1, ERBB2, ERF, ERFE, ERVH48-1, ESPL1, EVA1C, EVC2, EXO1, EXPH5, F2RL2, FAM107A, FAM111A, FAM111B, FAM114A1, FAM135A, FAM13A, FAM151A, FAM161A, FAM162B, FAM171B, FAM186A, FAM227A, FAM53A, FAM53B, FAM81A, FAM86B1, FANCA, FANCB, FANCD2, FANCD2OS, FANCE, FANCI, FAXDC2, FBF1, FBLN5, FBLN7, FBXO17, FBXO24, FBXO4, FBXO43, FBXW12, FCGRT, FECH, FERMT1, FEZF1, FGF2, FGFR2, FGFR3, FGFRL1, FGGY, FHIT, FHOD1, FILIP1L, FKBP10, FKBP5, FKRP, FNDC1, FOLH1, FOXO1, FREM2, FRMD6, FSBP, FSTL3, FSTL5, FUT2, FXN, FXYD2, FYCO1, FZD1, FZD2, FZD5, GAB1, GABRQ, GAL3ST1, GALM, GALNT12, GALNT5, GAS1, GCA, GDA, GDPGP1, GET4, GHR, GINS1, GINS4, GJA1, GK, GKAP1, GLB1L2, GLCCI1, GLI1, GLI2, GLIPR1L1, GLIPR2, GLMP, GLO1, GLP1R, GLYAT, GLYATL1, GLYATL2, GLYCTK, GOLGA8H, GOLGA8N, GPC6, GPD2, GPR156, GPR157, GPR180, GPR35, GPR37L1, GRAMD1C, GRIN3B, GRTP1, GSAP, GSDMD, GSTO2, GSX1, GSX2, GULP1, GYG2, GYPC, H2AC11, HAAO, HACD1, HAP1, HAS2, HAUS4, HAUS5, HAUS8, HDAC9, HDC, HEBP1, HEG1, HELLS, HEPACAM, HEPN1, HERC5, HES1, HES4, HES5, HESX1, HK2, HLF, HMBS, HMGN5, HMSD, HPDL, HPRT1, HSD17B14, HSD3B7, HSPBAP1, HSPG2, HTR2A, HTR5A, ID3, IFI44L, IFIH1, IFT74, IGSF1, IGSF11, IGSF5, IGSF9, IL17RC, IL17RE, IL27RA, IL33, IL5, IL6ST, ILDR2, IMMP2L, IMPA2, INAFM2, INAVA, INPPL1, INSYN1, INSYN2B, IQANK1, ITGA1, ITGA2, ITGA5, ITPK1, ITPKA, ITPKB, ITPRIPL1, ITPRIPL2, JAG1, JAM2, JPH1, KANK2, KANK4, KAT2A, KBTBD12, KCNA2, KCNC4, KCNH5, KCNH7, KCNIP2, KCNN3, KCTD19, KCTD8, KIAA1217, KIAA1671, KICS2, KIF15, KIF19, KIF24, KLF15, KLRB1, KNDC1, KNTC1, KRTAP5-11, LACTB2, LAMA3, LAMA5, LAMB2, LAP3, LAPTM4B, LATS2, LDB2, LDLR, LDLRAD3, LDLRAP1, LEF1, LFNG, LGALS3BP, LHX2, LIG1, LIMD1, LIPG, LIX1, LMO1, LMOD1, LNP1, LOX, LOXL1, LPIN3, LRIG3, LRP2, LRP2BP, LRP4, LRRC19, LRRN2, LRRTM3, LTBP1, LY6E, LYPD6, MAGT1, MAMSTR, MAN1C1, MAOB, MAP1LC3B2, MAP3K14, MAP3K8, MAP7, MAP7D3, MAPK12, MAPK15, MARVELD1, MASTL, MB21D2, MBNL3, MBOAT1, MCC, MCM10, MCM2, MCM3, MCM4, MCM5, MCM6, MCM8, MDH1B, MEGF11, MELK, METRNL, MFAP2, MFNG, MGAT4C, MID1, MINDY4, MIPOL1, MISFA, MITF, MKRN2OS, MLC1, MMACHC, MMP14, MMRN1, MMS22L, MNS1, MOCOS, MOCS1, MOV10, MRC2, MRM1, MROH7, MTFR2, MTHFD1, MTHFD1L, MTHFD2, MTMR11, MUC1, MXRA8, MYBL1, MYBL2, MYCN, MYO15A, MYO1C, MYO5C, MYORG, MYOT, MYOZ3, MYRF, NAALAD2, NACC2, NADK, NAGA, NANS, NBPF10, NBPF14, NBPF19, NBPF26, NCAPD3, NCAPH, NCR3LG1, NDNF, NECAB3, NEDD4, NEIL3, NEK6, NEMP1, NFATC4, NFE2L2, NFKBIZ, NHERF1, NHS, NIM1K, NIT2, NLGN1, NLRP12, NLRX1, NME5, NMNAT3, NODAL, NOTCH1, NOTCH2, NOTCH2NLA, NOTCH2NLC, NOTCH3, NOX4, NPHP1, NPIPB11, NPIPB13, NPIPB6, NPNT, NPSR1, NR1D2, NR2E1, NRARP, NSUN7, NT5DC1, NT5DC3, NT5DC4, NT5M, NTM, NTN1, NTNG1, NUAK2, NUDT6, NUP210, NUP62CL, NXPE1, OAF, OCA2, ODAD3, OGN, OLIG1, OLIG2, OMA1, OMD, OR2A7, ORAI3, ORC1, ORC6, OSBPL1A, OSTM1, OTX2, OVOL2, OXCT1, OXR1, P3H4, PABPC1L, PABPC4L, PALD1, PALS1, PAQR6, PAQR7, PARN, PARP12, PARP14, PARP9, PAWR, PBXIP1, PCDH19, PCGF5, PCLAF, PCSK4, PDE7B, PDE8A, PDE8B, PDGFA, PDGFD, PDGFRB, PDPN, PEAR1, PER3, PGM1, PGM2, PHF11, PHF19, PHKA1, PHLDB3, PHYHD1, PI4K2B, PIDD1, PIEZO1, PIEZO2, PIGW, PIK3AP1, PITPNM2, PKMYT1, PKN3, PKP2, PKP4, PLAAT1, PLAUR, PLCE1, PLCH1, PLCXD1, PLD6, PLEKHA4, PLEKHA7, PLIN2, PLIN5, PLOD1, PLPP3, PLPPR4, PLSCR1, PLSCR4, PLXDC2, PMAIP1, PMEL, PMS1, PNMA3, PNP, PODN, POFUT3, POGLUT3, POLA2, POLD3, POLE, POLE2, POLQ, POLR3G, POMT2, PON2, PPARGC1A, PPP1R13L, PPP1R1C, PPRC1, PRAG1, PRCP, PRDM16, PRDM5, PRELID2, PRELID3A, PRIM2, PRKAG2, PRKCE, PRKCQ, PRMT3, PROM1, PROSER2, PRPS2, PRR29, PRSS23, PRTFDC1, PRXL2C, PSMG1, PSTPIP2, PTCHD1, PTER, PTPN13, PTPN14, PTPRE, PTPRK, PTPRQ, PTPRZ1, PUS1, PUS7, PUSL1, PYCR1, PYCR3, PYGL, QPRT, QTRT1, RAB26, RAB31, RAB32, RAB38, RAB40A, RAD51, RAD51AP1, RAD51B, RAD54L, RAI14, RANBP17, RARRES2, RASIP1, RBBP8, RBL1, RECQL4, RELL1, RELT, RFC3, RFC4, RFESD, RFTN1, RFX5, RGL4, RGR, RGS19, RGS22, RGS3, RGS6, RHBDL3, RHCG, RHPN1, RIBC2, RIC3, RILPL2, RINL, RIPOR3, RMI2, RNASE4, RNF135, RNF175, RNF207, RNF217, ROBO3, RORB, RPA1, RPP40, RREB1, RRM2, RRP9, RTKN, SALL3, SAMD13, SAMD4A, SAMD9, SARDH, SATB2, SATL1, SAXO1, SCARA3, SCLY, SCNN1D, SCPEP1, SDCBP2, SELENBP1, SELENOP, SEMA3B, SEMA3E, SEMA4D, SEMA5A, SERHL2, SERPINB6, SERPINH1, SFRP1, SFRP2, SFXN2, SGK3, SGMS2, SGSH, SH2D3A, SH3BP1, SHMT1, SIX5, SKA3, SLC12A7, SLC16A1, SLC16A5, SLC1A5, SLC25A10, SLC25A13, SLC25A20, SLC25A21, SLC25A33, SLC25A37, SLC25A43, SLC26A6, SLC26A7, SLC29A2, SLC2A10, SLC2A12, SLC2A14, SLC2A4RG, SLC35D2, SLC35F1, SLC35F2, SLC35G1, SLC39A8, SLC4A2, SLC6A9, SLC7A1, SLC7A11, SLC7A2, SLC7A3, SLC7A7, SLC9A2, SLC9A5, SLC9A9, SLFN11, SLFNL1, SLIT2, SMAD3, SMAD6, SMO, SNAI3, SNTB1, SNX5, SOAT1, SOHLH2, SOX5, SPAG8, SPARC, SPATA24, SPATS1, SPHK1, SPICE1, SPINK8, SPN, SPON1, SRPRB, SRPX2, SSX2IP, STAC, STAMBPL1, STAP2, STAT6, STEAP2, STK26, STK3, STK33, STK39, STN1, STON1, STON1-GTF2A1L, STON2, STXBP6, SUCLG2, SUGCT, SULF2, SULT1A1, SULT1C4, SUOX, SYDE2, SYNDIG1, SYNGR2, SYT9, SYTL1, SYTL4, TACR1, TAF4B, TAFA4, TAGAP, TANC1, TBKBP1, TC2N, TCEA3, TCF7L1, TCF7L2, TDRD3, TEAD3, TEAD4, TEDC2, TEKT1, TEKT2, TFDP2, TGFBR2, TGIF2, THEM4, THEM6, THNSL2, THSD4, TIMELESS, TIPIN, TJP2, TK1, TLE3, TLL2, TM6SF2, TMA16, TMCO4, TMEM106A, TMEM109, TMEM117, TMEM120B, TMEM158, TMEM17, TMEM184A, TMEM220, TMEM221, TMEM35B, TMEM38B, TMEM45A, TMEM63A, TMPRSS5, TMPRSS9, TMX1, TNFAIP8, TNFRSF10D, TNFRSF11B, TNFRSF13C, TOM1, TONSL, TP53, TRAF1, TRIM14, TRIM25, TRIM45, TRIM56, TRIM6, TRIM9, TRIP6, TRMT9B, TRPC3, TRPC4, TRPM8, TSEN2, TSPAN12, TSPAN15, TSPAN4, TSSK3, TSTD3P, TTC12, TTC23, TTC38, TTF2, TTLL13, TTPA, TTYH1, TTYH2, TUBB8, TUBGCP5, TYRO3, TYW3, UACA, UBXN11, UGT8, UHRF1, URB2, USP18, USP2, USP43, USP44, USP45, USP53, UST, UTRN, VANGL1, VCAM1, VEPH1, VRK2, VSIG10, VWA5B1, VXN, WDHD1, WDR62, WDR72, WDR90, WFDC1, WHRN, WIPF1, WSCD1, WWC2, WWTR1, XIRP2, XKRX, XRCC2, XRCC3, XYLB, YAP1, YBX3, ZBTB47, ZBTB7C, ZC2HC1B, ZC2HC1C, ZC3HAV1, ZCCHC24, ZDHHC1, ZDHHC22, ZEB1, ZFP36L2, ZGRF1, ZIM2, ZNF276, ZNF280B, ZNF367, ZNF385B, ZNF57, ZNF584, ZNF665, ZNF732, ZNF771, ZNF80, ZNF804A, ZNF90, ZSWIM7, ZWINT
